Paper: PMC8199169
Source: Rummagene, which extracts columns of genes from supplementary tables. Genes are given as human symbols even where the study used another organism, and not in the table's order.

Column: ijms-22-05881.nxml--Unnamed_0
Caption: L-Arg for 3 h regulated the gene expression of SLC6A4, TPH2, HTR3C and HTR7 (**Table 2**)  qPCR data obtained after treating HGT-1 cells with 30 mM L-Arg for 3 h. Data are shown as average ± SEM. n = 4–5, tr = 2–3; statistics: Mann–Whitney rank-sum testTPH1TPH2SLC6A4HTR7HTR3DHTR3C
Genes (6): HTR3D, TPH2, HTR7, SLC6A4, TPH1, HTR3C
